Paper: PMC4312125
Gene lists read by software from the paper's tables and supplementary files (Rummagene). Names were converted to human gene symbols, whatever the organism studied; row order is not kept.

Column: cam40004-0112-sd16.xls-Sheet1_2-Unnamed_1; cam40004-0112-sd16.xls-Sheet1-Unnamed_1
Caption: groups based on the presence or absence of copy number loss for each gene (**Table S6**)
Genes (58): MOB3B, TOPORS, TAF1L, TYRP1, FREM1, APTX, HAUS6, CDKN2B, PLIN2, IFNA2, ELAVL2, PTPRD, TPD52L3, IFNW1, LINGO2, CDKN2A, TTC39B, IFNE, IFNA8, BRD10, LRRC19, RRAGA, KDM4C, TEK, SH3GL2, GLDC, ADAMTSL1, IFT74, SAXO1, CAAP1, RPS6, NFIB, DENND4C, IL33, PSIP1, MLANA, FOCAD, KLHL9, IFNK, UHRF2, ZDHHC21, CNTLN, PDCD1LG2, ACO1, MPDZ, CCDC171, RIC1, SLC24A2, C9orf72, NDUFB6, CER1, MLLT3, SNAPC3, PLAA, MTAP, IFNB1, RIGI, BNC2

Column: cam40004-0112-sd15.xls-Sheet1-Unnamed_1
Caption: this region, 58 annotated genes were assigned on the array CGH platform we employed (**Table S5**)
Genes (44): PSIP1, IFNW1, TTC39B, UHRF2, CDKN2A, MOB3B, CNTLN, MLLT3, IFNA2, KLHL9, CDKN2B, MPDZ, GLDC, RIGI, IFNA8, NFIB, SNAPC3, CAAP1, DENND4C, ZDHHC21, MTAP, PLAA, TAF1L, BNC2, C9orf72, FREM1, RRAGA, PLIN2, HAUS6, RIC1, CCDC171, TOPORS, BRD10, IL33, FOCAD, IFT74, PDCD1LG2, KDM4C, IFNB1, RPS6, TEK, ACO1, IFNE, SAXO1
